Gene lists read by software from the paper's tables and supplementary files (Rummagene). Names were converted to human gene symbols, whatever the organism studied; row order is not kept.

Genes (23): C3, TMOD2, CDH1, FGF2, CFH, TLR2, BID, KREMEN2, NOTCH3, E2F1, CCL2, IL33R, NXPH4, AIF1L, STAT1, PI3, VEGFA, SHH, PTGS2, WIPF3, PECAM1, EVA1C, CXCR4
Column: ott-12-8961.nxml--Ensemble_ID; ott-12-8961.nxml--Symbol
Caption: (peptidase inhibitor 3), and E2F1. Details of these 10 overlapping DEGs are given in **Table 1**  Important DEGs Of PC3 And DU145 With Down-Regulation Of E2F1E2F1AIF1LCFHEVA1CIL1RL1PI3TMOD2WIPF3NXPH4KREMEN2CDH1VEGFACCL2FGF2TLR2PTGS2SHHC3PECAM1CXCR4NOTCH3BIDSTAT1

Paper: PMC6827506
